Source: Rummagene, which extracts columns of genes from supplementary tables. Genes are given as human symbols even where the study used another organism, and not in the table's order.

Genes (5): BLOC1S3, LIAS, PSMA1, SI, TEAD1
Column: main.nxml-Table_1-Unnamed_0

Paper: PMC10979157
